Paper: PMC4363720
Source: Rummagene, which extracts columns of genes from supplementary tables. Genes are given as human symbols even where the study used another organism, and not in the table's order.

Column: molcell-38-3-210.nxml--Region
Caption: Differentially methylated genes were consistent in the two horses both before and after exerciseUpstreamPLD1MAMSTRJAG2CSMD2ABCC6DownstreamPSMA7OGFRNFKB1HEBP1EPB41L4AELL2
Genes (11): ABCC6, ELL2, PSMA7, PLD1, JAG2, OGFR, CSMD2, MAMSTR, EPB41L4A, HEBP1, NFKB1
